Paper: PMC9139029
Gene lists read by software from the paper's tables and supplementary files (Rummagene). Names were converted to human gene symbols, whatever the organism studied; row order is not kept.

Column: nihms-1809248.nxml--Gene_protein
Caption: primary literature corroborating the association of the SNPs with the disease. The drug-gene pairs (**Table 4**)  List of targeted pharmacogenetic polymorphismsADRB1/2CYP2C19CYP2C9CYP2D6CYP3A5SLCO1B1CYP4F2VKORC1CYP2A6CYP2B6G6PDHLA-B*15:02HLA-B*57:01HLA-B*58:01UGT1A1
Genes (15): SLC22A11, ABCG2, GCKR, RREB1, NRXN2, CETP, INHBC, PDZK1, APOA5, SLC22A12, APOL1, SLC17A1, SLC2A9, APOE, SLC16A9
